Paper: PMC12573788
Gene lists read by software from the paper's tables and supplementary files (Rummagene). Names were converted to human gene symbols, whatever the organism studied; row order is not kept.

Column: la5c03893_si_001.pdf-0-Unnamed_0
Genes (11): DNAI1 DNAI2 DNAI3 DNAI4 DYNC2I2 ETFA FANCB FANCC ID1 PHF12 SUGCT
